Paper: PMC11405117
Source: Rummagene, which extracts columns of genes from supplementary tables. Genes are given as human symbols even where the study used another organism, and not in the table's order.

Column: 10-1055-s-0044-1790230.nxml-Table_1-5_gene
Genes (10): ANO3, BAG4, ERLIN2, FGFR1, FGFR2, FGFR3, FN1, FOXO1, NSD1, SQSTM1

Column: 10-1055-s-0044-1790230.nxml-Table_1-3_gene
Genes (16): AFF3, AHCYL1, BAIAP2L1, BICC1, CASP7, CCDC6, CIT, FAM76A, FGFR1, FGFR3, FGFR4, OFD1, OGA, PPHLN1, TACC1, TACC3
